Paper: PMC5201419
Gene lists read by software from the paper's tables and supplementary files (Rummagene). Names were converted to human gene symbols, whatever the organism studied; row order is not kept.

Column: elife-18889-supp1.csv--pcode; elife-18889.nxml--Patient
Caption: haplotypes observed, and the fractions of haplotypes present in multiple samples are presented in **Supplementary file 1**  Sequencing and hypermutation statistic for all samples.'good' refers to proviral sequences that are not obviously defective, 'hyper' refers to those with an excess of G→A mutations. The column '% recaptured' indicates the fraction of sequences >1% frequency that were present in other samples from the same patient.DOI: http://dx.doi.org/10.7554/eLife.18889.016
Genes (5): EXOSC10, EXOSC2, EXOSC6, EXOSC8, EXOSC9
